Gene lists read by software from the paper's tables and supplementary files (Rummagene). Names were converted to human gene symbols, whatever the organism studied; row order is not kept.

Genes (235): RPL10A, TXNIP, GDI2, RPL8, MCM7, EIF3D, CD22, DLD, RPS18, SF3A1, NFX1, ATP5F1C, TAF12, BRCA2, ALAS2, ANAPC5, ATP5MC2, ATP5F1B, NDUFS7, TAF1B, NDUFA13, MAGOH, RPL28, NDUFB8, CDC42, ATP5F1E, RBM8A, RPL7A, ARHGAP9, SF3B4, TAF7, GNRHR, MAD1L1, PTBP2, FGD2, UQCRC2, COX5A, EIF3G, SLC25A4, IDH3A, CDC25B, CPSF3, NDUFA1, NDUFB3, ETFDH, ARHGDIG, COX6A2, PLEKHG2, SNRPA, NDUFA8, CPSF2, MAD2L1, PTTG1, RPL22, SDHB, RPS4X, RPS14, SF3A2, FGD3, ACVR2B, RFC2, RPL7, TAF6, RPL11, UCP1, NDUFA5, ATP5ME, SF3B5, FEN1, ANAPC4, RPL12, RPL10, DDB2, GTF2H3, FZR1, PLK1, RPL13, RPL9, DBF4, RPA3, RPS17, CDK2, SLC25A5, RPS7, CDC20, RAC2, MCM2, ATP5PD, PCBP3, RPL37, FUS, RHOU, NDUFA10, MAGOHB, PABPN1, UBE2E3, CCNB2, EEF2, RHOB, TAF13, TERF1, COX4I1, OPHN1, EEF1A1, ARHGEF2, MYO9B, RPS27L, UQCRC1, GTF2H2, PCBP1, RPL19, CCNT1, RAC3, ATP5F1D, SF3A3, ATP5PF, HNRNPU, MDH2, COX6A1, ATP5PO, TBP, RPL3, RPA2, H4C1, RHOJ, NDUFC2, NUDT21, CDC6, JAK2, MCM5, CDK5, U2AF2, NDUFS1, RPS20, NDUFS2, NDUFC1, U2AF1, ERCC3, HNRNPC, ANAPC7, EEF1A2, RPS11, NDUFB5, OGDH, AURKC, PCNA, COX7C, CDC7, NDUFV1, SMC1B, BMP4, LSM2, RHOT1, AURKB, NDUFS8, CCNK, COX6C, MCM6, EHHADH, COX8A, G3BP1, BMP2, PHF5A, GTF2E2, ERCC1, CDC25A, SMAD7, NDUFB7, RPL15, HADH, NDUFA7, PARP2, NDUFA6, ERCC2, NGEF, RPL21, NDUFS4, EEF1D, EIF3I, IDH3G, ATP5MF, GDI1, CYCS, RPL36AL, RNPS1, COX7A2L, POLD2, NDUFA2, CLP1, RPL6, ARHGAP4, SF3B3, DDX5, UCP2, CPSF1, EFTUD2, ANAPC11, MCM4, RPLP1, EEF1B2, CYC1, ANAPC1, UBE2D2, ATP5F1A, POLA2, UBE2E2, RPL24, PZP, DLST, CDC26, GTF2A1, NDUFA12, UCP3, ANAPC2, RPS16, DEPDC7, CD2BP2, RHOC, MRPS11, RHOD, RPS10, NDUFS3, PTBP3, RPL18, RPA1, BUB1B, NDUFB2, TAF10, RPSA, ATP5MG, GTF2H4, COX5B, RHOA, UQCRB, NEK2
Column: 12864_2015_1256_MOESM2_ESM.xlsx-Sheet1-INTERACTOR_A

Genes (360): NDUFC1, MAG, FGD3, NDUFB2, UQCRC2, SNAI3, RPL18, P2RY2, EIF3G, GTF2H2, CPSF3, ARHGAP4, SRP19, DVL3, RPL21, RHOV, MRPS12, EFTUD2, RASD1, FUS, DUS1L, SMOC2, NDUFA12, CDC42, TXNIP, ABHD6, EEF2, BRCA2, WARS1, MCM3AP, RPS4X, CDK2, JPH3, IER3, RBM10, ARHGDIG, SMC1B, PLK1, PADI2, RPL13, RPA3, ATP5ME, RHOT1, U2AF1, PPT2, RHOD, NEU1, LACTB, SF3B5, VIPR2, RPS7, RPA1, RHOC, IL18BP, OGDH, NGEF, WRAP73, EIF3D, NDUFA1, NEK2, KCTD20, RPS10, SMAD7, RNF10, RNPS1, NDUFS1, SDHB, GUSB, RPA2, EGLN1, ANAPC1, NDUFB3, COX5B, NDUFS5, CAPN6, ARHGEF2, PLEKHG2, RPL9, ATP5F1B, TAF12, MAD1L1, CNN1, ROR2, PTTG1, NDUFS3, NDUFA13, KCNN4, RFC1, CSNK1E, PHF5A, SLC25A35, ETFDH, TMEM9, ERP29, RPS17, CCK, UQCRB, NOG, FBXW5, NDUFA5, ERCC2, LAPTM4A, NDUFS2, AMFR, RPL19, ARHGAP9, COX7C, MCM6, RPSA, DDB2, MAGOHB, ST7, GTF2H3, NDUFV1, FTHL17, CD22, SNRPA, TBP, ATP5F1E, ATP5MG, EIF3I, RPL8, ETFA, SPDL1, UCP3, SF3B3, RPL11, EIF2B2, EEF1A1, DUOXA2, PKMYT1, LTF, CCNB2, GINS4, ATP5MC2, RGS14, NRM, CNIH2, RPL37, BMP2, EEF1D, COX7A2L, PGF, GPR63, EPS8, MCM4, INHBE, UCP2, CYC1, ERCC3, NR1H2, UBE2D2, CEBPD, ATP6V0E1, TAF7, ASIC2, FCGR2B, HOXD4, SF3A1, CDC6, OPHN1, NDUFA10, H4C1, GIMAP7, RPGR, COX5A, CAPN10, DBF4, RPLP1, POLA2, SF3A3, HNRNPU, MMP11, ANAPC5, HCN3, SEC11C, ANAPC11, ANAPC4, RPL10, FZR1, RPS18, TCTN3, GATA4, RAB34, PNOC, ASPM, PCBP1, RPL10A, NDUFS8, EIF4ENIF1, LEPROT, NFX1, ANAPC7, CDC25A, RPL7A, RBM6, LSM2, TAF13, NDUFA6, RPS20, ATP5PO, UCP1, POLD2, TASP1, GTF2A1, ENPP5, COX8A, JAK2, ATP7A, UQCRC1, TAF1B, ATP6V0D1, DLD, MAGEE1, CDC26, NECAB3, CDC25B, RPL22, SF3A2, COX4I1, NDUFA2, FSHB, PCNA, MAD2L1, RPL24, DDOST, G3BP1, PABPN1, GTF2H4, PIPOX, MRPS11, ATP5F1D, ANPEP, ATP5PF, NUDT19, MAP1LC3B, UBE2E3, PTBP3, RAC2, PMS2, RPL7, CDK5, FIGNL1, FGD2, COX6A2, RPL36AL, CUEDC1, NDUFB7, NACA, COX6C, RPL6, NDUFA7, ATP5F1C, KLC2, EEF1B2, HSPA4L, PLRG1, ATP6V0A2, ZFP90, CBS, RAC3, RHOU, RPL3, PRIM1, PTBP2, CACNA2D1, WNT3A, IDH3G, SF3B4, RBM8A, RNF41, NDUFA8, PBXIP1, PNPLA6, ATP5MF, MRM2, AURKC, CDR2, BMP4, ATP5F1A, DGKA, MAF1, TIMP2, TACR2, SNCG, TRPC6, CCNT1, GTF2E2, NDUFB8, RPS27L, CLP1, ANAPC2, RFC2, AURKB, TTR, CDT1, NEUROG1, EHHADH, SEMA3F, PCGF6, WNT10B, GDI2, RHOB, CRISP2, COX6B1, NDUFS7, RPS16, SNAPIN, RPL15, NDUFB5, DEPDC7, BICC1, PEX6, ISLR, MCM5, MYO9B, NDUFS4, MAGOH, WNT7A, TERF1, RHOJ, TACSTD2, RPL28, COX6A1, NUDT21, PCMT1, EEF1A2, RHOA, SLC25A5, CPSF2, RPS11, ATP5PD, ACD, PCBP3, CD2BP2, IDH3A, SCLY, TAF10, CDC20, G0S2, UBE2E2, MEMO1, CPSF1, GTF2B, U2AF2, RPS14, MLF2, CDH22, RPL12, RPL17, CYCS, TMCO4, MCM7, HNRNPC, DLST, OAT, MCM2, ARHGDIA, NDUFC2, GTF3C5
Column: 12864_2015_1256_MOESM2_ESM.xlsx-Sheet1-INTERACTOR_B

Genes (6): RHOU, RPA3, NDUFA10, CDH22, EEF2, IER3
Column: 12864_2015_Article_1256.nxml--Unnamed_6
Caption: proteins for heart disease terms and 13 proteins were found to be associated (Table **4**)  Disease annotation data for proteins included in human modulesNDUFS2NDUFV2ARHGAP9HADHBATP5JARHGDIBRHOJNDUFS1UCP3ATP5ICOX5BNDUFA2NDUFB3

Genes (13): ATP5ME, UCP3, ARHGAP9, HADHB, ARHGDIB, NDUFS1, RHOJ, NDUFB3, NDUFV2, NDUFS2, ATP5PF, NDUFA2, COX5B
Column: 12864_2015_Article_1256.nxml--Unnamed_0

Paper: PMC4367845
